Source: Rummagene, which extracts columns of genes from supplementary tables. Genes are given as human symbols even where the study used another organism, and not in the table's order.

Genes (446): ABCB1 ABL1 ACVR1 ACVR1B ACVR2A ADAM30 AFDN AFF4 AJUBA AKAP12 AKT1 AKT3 ALB ALK AMBRA1 AMER1 ANKRD11 APC APOOL AR ARHGAP35 ARID1A ARID1B ARID2 ARID5B ARNT2 ASH1L ASXL1 ASXL2 ATE1 ATF1 ATG7 ATM ATP1A1 ATP2B3 ATP5MG ATR ATRX AXIN1 AXIN2 B2M BACE2 BAP1 BCL9L BCOR BICC1 BIRC3 BMPR2 BRAF BRCA1 BRCA2 BRD7 BTG3 BTK CACNA1D CALR CARD11 CASP8 CASZ1 CATSPERE CBFB CBL CBLB CCND1 CCND2 CCNE1 CCSER1 CD58 CD79A CD79B CDC73 CDH1 CDH10 CDK12 CDK6 CDKN1A CDKN1B CDKN2A CDKN2C CDX2 CEBPA CENATAC CHD1 CHST10 CIC CLIC5 CLINT1 CNOT3 COL2A1 CREB5 CREBBP CRK CRLF2 CRLS1 CSF1R CSF3R CSMD1 CTCF CTNNA1 CTNNB1 CUX1 CXCR4 CYLD DAXX DDIT3 DDR2 DDX3X DEPDC5 DGCR8 DIAPH2 DICER1 DMD DNM2 DNMT3A DROSHA EEF1A1 EGFR ELF3 EML4 EP300 EPAS1 EPHA2 ERBB2 ERBB3 ERBB4 ERCC2 ERG ERRFI1 ESR1 ESRRG ETNK1 ETV1 ETV4 EYS EZH2 FAT1 FAT4 FBXL17 FBXO11 FBXW7 FGFR1 FGFR2 FGFR3 FHIT FHOD3 FLI1 FLT3 FOSL2 FOXA1 FOXA2 FOXD4 FOXL2 FOXO1 FOXO3 FOXP1 FOXQ1 FRG1 FUBP1 GAGE12J GATA1 GATA2 GATA3 GLRX3 GMDS GNA11 GNAQ GNAS GNAZ GOLGA6L6 GPHN GPS2 GRIN2A GRIP1 H1-2 H3-3A H3-3B H3C13 H3C2 HIF1A HLA-A HLA-B HLA-C HNF1A HRAS HYDIN IDH1 IDH2 IFNL2 IGF1R IGLL5 IKBKB IKZF1 IL1RAPL1 IL6ST IL7R IMMP2L IQCK IRF2 ITGAV JAK1 JAK2 JAK3 KANSL1 KCNJ5 KCTD1 KDM5C KDM6A KDR KEAP1 KIAA1217 KIT KLF4 KLF5 KMT2A KMT2B KMT2C KMT2D KRAS KRT5 KRTAP5-5 LATS2 LPP LRP1B LRRN3 LSAMP LZTR1 MACROD2 MAML2 MAP2K1 MAP2K2 MAP2K4 MAP2K7 MAP3K1 MAP3K13 MAP3K21 MAST1 MAX MCL1 MCU MDM2 MDM4 MED12 MEGF8 MEN1 MET MGA MLH1 MPL MSH2 MSH6 MTOR MUC6 MYC MYCL MYD88 MYOD1 NAALADL2 NCOA1 NCOA2 NCOR1 NDUFAF2 NEGR1 NF1 NF2 NFE2L2 NFIB NFKBIE NOTCH1 NOTCH2 NPM1 NRAS NRG1 NSD1 NT5C2 NTRK1 NTRK2 NTRK3 NUCKS1 OBSCN OR11H1 OR4N2 OSBPL1A PABPC1 PARD3 PAX5 PBRM1 PCDH11X PDE4D PDGFRA PDYN PHF6 PHOX2B PIK3CA PIK3CB PIK3R1 PITPNA PLAG1 PLCG1 PLEKHG1 PNPLA7 POLE POT1 PPM1D PPP2R1A PPP2R2A PPP6C PRDM1 PREX2 PRKACA PRKAR1A PRKG1 PRKN PSIP1 PTCH1 PTEN PTK6 PTPN11 PTPN13 PTPRB PTPRD PTPRN2 PUDP QRSL1 RAC1 RACGAP1 RAD21 RAD51B RAF1 RARG RASA1 RB1 RBM10 RET RHOA RHOB RIPK4 RNF111 RNF43 ROCK1 ROS1 RPL10 RPL22 RPL5 RPS6KA3 RSF1 RSPO2 RSPO3 RUNX1 RXRA SAV1 SCNN1B SEMA6A SEPTIN14 SETBP1 SETD2 SF3B1 SGCZ SGPP2 SH2B3 SH3KBP1 SIX1 SIX2 SMAD2 SMAD3 SMAD4 SMARCA1 SMARCA4 SMARCB1 SMARCD1 SMG6 SMO SMTNL2 SOCS1 SOX4 SOX9 SPEG SPEN SPOP SPTAN1 SRC SRSF2 SSX1 STAG2 STAT3 STAT5B STAT6 STK11 STMN2 STS SUFU TACC2 TACC3 TBC1D4 TBL1XR1 TBX3 TCF12 TCF7L2 TERT TET2 TFCP2 TGFBR2 TGIF1 TMCC1 TMPRSS2 TNFAIP3 TNFRSF10B TNFRSF14 TNRC6B TNS2 TOP2A TP53 TP63 TRAF7 TSC1 TSC2 TSHR TTC28 TVP23C-CDRT4 TYMS U2AF1 UBR5 USP22 USP28 USP6 USP8 VHL VMP1 VPS13B WT1 WWC3 WWOX XPO1 ZBTB10 ZFHX3 ZFP36L1 ZFP36L2 ZFPM1 ZFX ZMIZ1 ZNF217 ZNF346 ZNF557 ZNF703 ZNF750 ZNRF3 ZRSR2
Column: 41586_2019_1689_MOESM10_ESM.xlsx-Sheet1-gene
Caption: driver events among the 20,071 identified mutations in the combined gene panel (Supplementary Table **5**)  .Somatic driver catalogue

Genes (87): ABCB11 ALK APC ATM ATR BAP1 BLM BRCA1 BRCA2 BRIP1 BUB1B CBL CDC73 CDKN2A CHEK2 COL7A1 CYLD DICER1 DIS3L2 DOCK8 DROSHA EPCAM ERCC1 ERCC2 ERCC3 ERCC4 ERCC5 EXT1 FAH FANCA FANCC FANCD2 FANCF FANCG FANCI FANCL FANCM FH FLCN GBA1 GJB2 HFE HMBS ITK KIT KRAS MAP2K2 MLH1 MPL MSH2 MSH6 MUTYH NBN NF1 NTHL1 PALB2 PMS2 POLD1 POLE POT1 PRDM9 PRF1 PTCH1 PTEN RAD51C RAD51D RB1 RECQL RECQL4 RET RHBDF2 SBDS SDHA SDHB SH2B3 SLC25A13 SMARCA4 SOS1 SUFU TMEM127 TP53 TRIM37 TSC1 UROD WRN XPA XPC
Column: 41586_2019_1689_MOESM11_ESM.xlsx-Sheet1-gene
Caption: combined gene panel (Supplementary Table 5), together with 189 germline predisposition variants (Supplementary Table **6**)  .Germline driver catalogue

Genes (33): ADAM30 AR CCND1 CCND2 CCNE1 CDK6 CDX2 EGFR ERBB2 FGFR1 FOXA1 IFNL2 IGF1R IKBKB JAK2 KRAS MCL1 MDM2 MDM4 MET MYC MYCL PABPC1 QRSL1 RSF1 SOX4 TERT TYMS VMP1 ZBTB10 ZMIZ1 ZNF217 ZNF703
Column: 41586_2019_1689_MOESM9_ESM.xlsx-a_Recurring_gene_amplification-gene
Caption: We also searched for genes that were significantly amplified or deleted (Supplementary Table **4**)  .Recurring amplifications (a) and deletions (b) and associated target genes

Genes (5): AR EGFR ERBB2 FOXA1 KRAS
Column: 41586_2019_1689_MOESM9_ESM.xlsx-a_Recurring_gene_amplification-hmf
Caption: We also searched for genes that were significantly amplified or deleted (Supplementary Table **4**)  .Recurring amplifications (a) and deletions (b) and associated target genes

Genes (10): AR EGFR ERBB2 FGFR1 FOXA1 IKBKB JAK2 KRAS MET TERT
Column: 41586_2019_1689_MOESM9_ESM.xlsx-a_Recurring_gene_amplification-cosmicCurated
Caption: We also searched for genes that were significantly amplified or deleted (Supplementary Table **4**)  .Recurring amplifications (a) and deletions (b) and associated target genes

Genes (17): AR ARNT CCND1 CCND2 CCNE1 CDK6 EGFR ERBB2 IKBKB KRAS MDM2 MDM4 MET MYC MYCL PABPC1 TERT
Column: 41586_2019_1689_MOESM9_ESM.xlsx-a_Recurring_gene_amplification-cosmicOncogene
Caption: We also searched for genes that were significantly amplified or deleted (Supplementary Table **4**)  .Recurring amplifications (a) and deletions (b) and associated target genes

Genes (16): AR CCND2 CCNE1 CDK6 EGFR ERBB2 FOXA1 IGF1R KRAS MCL1 MDM4 MET MYC TERT TYMS ZNF703
Column: 41586_2019_1689_MOESM9_ESM.xlsx-a_Recurring_gene_amplification-amplification
Caption: We also searched for genes that were significantly amplified or deleted (Supplementary Table **4**)  .Recurring amplifications (a) and deletions (b) and associated target genes

Genes (107): ADNP2 AFDN AMBRA1 AMER1 ANKRD11 APC APOOL ARID1A ARID2 ASXL2 ATG7 ATRX AXIN1 B2M BAP1 BRCA2 BTG3 CASZ1 CBFB CCSER1 CDH1 CDKN1B CDKN2A CDKN2C CHD1 CREBBP CSMD1 CTNNA1 CTNNB1 DEPDC5 DIAPH2 DMD ERRFI1 EYS FAT1 FBXL17 FHIT FHOD3 FOXD4 FOXO3 FOXP1 FRG1 GLRX3 GMDS GOLGA6L6 GPHN IGLL5 IL1RAPL1 IL6ST IL9R IMMP2L IRF2 ITGAV JAK1 KDM6A KEAP1 LRP1B LRRN3 LSAMP MACROD2 MAP2K4 MLH1 NAALADL2 NCOR1 NEGR1 NF1 NF2 OSBPL1A PARD3 PCDH11X PDE4D PPP2R2A PPP2R3B PRKG1 PRKN PTEN PTPRD PTPRN2 PUDP RAD51B RB1 RNF111 RNF43 RUNX1 SAV1 SGCZ SMAD2 SMAD3 SMAD4 SMARCA1 SMARCA4 STK11 STS TBL1XR1 TGFBR2 TMPRSS2 TNFRSF10B TP53 TSC1 USP22 USP28 WWC3 WWOX ZFHX3 ZFP36L2 ZNF557 ZNRF3
Column: 41586_2019_1689_MOESM9_ESM.xlsx-b_Recurring_gene_deletion-gene
Caption: We also searched for genes that were significantly amplified or deleted (Supplementary Table **4**)  .Recurring amplifications (a) and deletions (b) and associated target genes

Genes (77): AFDN AMBRA1 ANKRD11 APC ARID1A ARID2 ASXL2 ATRX AXIN1 B2M BAP1 BRCA2 CASZ1 CBFB CCSER1 CDKN1B CHD1 CREBBP CSMD1 CTNNA1 CTNNB1 DEPDC5 DIAPH2 DMD EYS FAT1 FBXL17 FHIT FHOD3 FOXP1 GMDS GPHN IL1RAPL1 IMMP2L ITGAV KDM6A KEAP1 LRP1B MAP2K4 NAALADL2 NCOR1 NEGR1 NF1 NF2 PARD3 PCDH11X PDE4D PPP2R2A PRKG1 PRKN PTEN PTPRD PTPRN2 PUDP RAD51B RB1 RNF111 RNF43 RUNX1 SGCZ SMAD2 SMAD3 SMAD4 SMARCA1 SMARCA4 STK11 STS TBL1XR1 TGFBR2 TMPRSS2 TP53 USP28 WWC3 WWOX ZFHX3 ZNF557 ZNRF3
Column: 41586_2019_1689_MOESM9_ESM.xlsx-b_Recurring_gene_deletion-candidates
Caption: We also searched for genes that were significantly amplified or deleted (Supplementary Table **4**)  .Recurring amplifications (a) and deletions (b) and associated target genes

Genes (34): AMER1 APC ARID1A ARID2 ATRX AXIN1 B2M BAP1 CBFB CDH1 CDKN1B CDKN2A CREBBP CTNNB1 FAT1 KDM6A KEAP1 MAP2K4 NCOR1 NF1 NF2 PTEN RB1 RNF43 RUNX1 SMAD4 SMARCA4 STK11 TGFBR2 TP53 TSC1 ZFHX3 ZFP36L2 ZNRF3
Column: 41586_2019_1689_MOESM9_ESM.xlsx-b_Recurring_gene_deletion-martincorena
Caption: We also searched for genes that were significantly amplified or deleted (Supplementary Table **4**)  .Recurring amplifications (a) and deletions (b) and associated target genes

Genes (27): AMER1 APC ARID1A ARID2 B2M BAP1 CBFB CDH1 CDKN1B CDKN2A CTNNB1 KDM6A KEAP1 MAP2K4 NCOR1 NF1 NF2 PTEN RB1 RNF43 RUNX1 SMAD4 SMARCA4 STK11 TP53 TSC1 ZFP36L2
Column: 41586_2019_1689_MOESM9_ESM.xlsx-b_Recurring_gene_deletion-hmf
Caption: We also searched for genes that were significantly amplified or deleted (Supplementary Table **4**)  .Recurring amplifications (a) and deletions (b) and associated target genes

Genes (38): AMER1 APC ARID1A ARID2 ATRX AXIN1 BAP1 BRCA2 CDH1 CDKN2A CDKN2C CREBBP CTNNA1 CTNNB1 FAT1 IL6ST JAK1 KDM6A KEAP1 MAP2K4 MLH1 NCOR1 NF1 NF2 PTEN RB1 RNF43 RUNX1 SMAD2 SMAD3 SMAD4 SMARCA4 STK11 TBL1XR1 TGFBR2 TP53 TSC1 ZFHX3
Column: 41586_2019_1689_MOESM9_ESM.xlsx-b_Recurring_gene_deletion-cosmicCurated
Caption: We also searched for genes that were significantly amplified or deleted (Supplementary Table **4**)  .Recurring amplifications (a) and deletions (b) and associated target genes

Genes (44): AMER1 APC ARID1A ARID2 ASXL2 ATRX AXIN1 B2M BAP1 BRCA2 CBFB CDH1 CDKN1B CDKN2A CDKN2C CREBBP FAT1 FHIT FOXO3 JAK1 KDM6A KEAP1 LRP1B MAP2K4 MLH1 NCOR1 NF1 NF2 PTEN RAD51B RB1 RNF43 RUNX1 SMAD2 SMAD3 SMAD4 SMARCA4 STK11 TBL1XR1 TGFBR2 TP53 TSC1 ZFHX3 ZNRF3
Column: 41586_2019_1689_MOESM9_ESM.xlsx-b_Recurring_gene_deletion-cosmicTsg
Caption: We also searched for genes that were significantly amplified or deleted (Supplementary Table **4**)  .Recurring amplifications (a) and deletions (b) and associated target genes

Genes (32): APC ARID1A ARID2 ASXL2 ATRX AXIN1 B2M BAP1 BRCA2 CDH1 CDKN1B CDKN2C CREBBP ERRFI1 FAT1 KDM6A KEAP1 LRP1B MLH1 NF1 NF2 PTEN PTPRD RB1 SMAD2 SMAD3 SMAD4 SMARCA4 STK11 TGFBR2 TP53 TSC1
Column: 41586_2019_1689_MOESM9_ESM.xlsx-b_Recurring_gene_deletion-deletion
Caption: We also searched for genes that were significantly amplified or deleted (Supplementary Table **4**)  .Recurring amplifications (a) and deletions (b) and associated target genes

Genes (115): ACTB ADAM32 ADAM9 AFF3 AGAP3 AGK AGMO AGR2 ALK ANKDD1A ARMC8 ASF1B ASH2L ATAD2 ATRNL1 B3GALT5 BACE2 BACH2 BCOR BCR BMERB1 BRAF BRD4 CCDC6 CD74 CHCHD3 CIC CRTC1 CSMD1 CSMD3 CTNNB1 CUL1 DCUN1D2 DENND2A DIAPH2 EGFR EHF EIF2AK2 EIF3E EML4 EP300 EPB41 ERBB4 ESR1 ETV6 EWSR1 EYA1 EZR FGFR1 FGFR2 FGFR3 FIP1L1 FSTL5 FUS GATA4 GOPC HIP1 HMGA2 HNRNPA2B1 HNRNPH1 IFT88 IKZF2 JAK2 KCNJ15 KMT2A LAMB1 LAMB4 LHFPL2 LIPC LSAMP MIA2 MKRN1 MPP4 MXD1 MYB NAB2 NDRG1 NRG1 NSD1 NTRK2 NTRK3 PARP12 PAX3 PLCH1 PLXND1 PRTG PSD3 PTPRK RABEP1 RANBP2 RAP1GAP2 RUNX1 SEPTIN8 SEZ6 SHANK2 SKAP2 SLC44A1 SLC45A3 SND1 SPAG17 SS18 STAT3 SV2B TMEM40 TMPRSS2 TPM3 TPR UBTF UNC5D VTI1A WASF2 WBP2 YJU2 YWHAE ZCCHC24
Column: 41586_2019_1689_MOESM12_ESM.xlsx-Sheet1-5pGene
Caption: The 2**7**  .Gene Fusions

Genes (94): ABCB1 ABL1 AFF4 AKAP12 AKT3 ALK ARNT2 ASH1L ATE1 ATF1 ATP5MG BACE2 BCOR BICC1 BRAF CATSPERE CENATAC CHST10 CLIC5 CLINT1 CREB5 CRK CRLS1 DDIT3 EP300 ERBB4 ERG ESRRG ETV1 ETV4 FGFR1 FLI1 FOXO1 GNAQ GNAZ GRIP1 HYDIN IQCK KCTD1 KIAA1217 KMT2A LPP MAML2 MAST1 MCU MEGF8 MET MYC NCOA1 NDUFAF2 NFIB NRG1 NTRK1 NTRK2 NTRK3 NUCKS1 OBSCN PDGFRA PIK3CB PITPNA PLAG1 PLEKHG1 PNPLA7 RAF1 RET RIPK4 ROCK1 ROS1 RSPO2 RSPO3 SCNN1B SEMA6A SEPTIN14 SGPP2 SH3KBP1 SMG6 SPEG SSX1 STAT6 STMN2 TACC2 TACC3 TBC1D4 TCF12 TCF7L2 TFCP2 TMCC1 TNRC6B TNS2 TTC28 TVP23C-CDRT4 USP6 VPS13B ZNF346
Column: 41586_2019_1689_MOESM12_ESM.xlsx-Sheet1-3pGene
Caption: The 2**7**  .Gene Fusions

Paper: PMC6872491
